Gene lists read by software from the paper's tables and supplementary files (Rummagene). Names were converted to human gene symbols, whatever the organism studied; row order is not kept.

Genes (5): ERBB2, CD70, CD22, MSLN, CD276
Column: 12943_2025_Article_2411.nxml-Table_5-Antigen

Paper: PMC12297529
